Gene lists read by software from the paper's tables and supplementary files (Rummagene). Names were converted to human gene symbols, whatever the organism studied; row order is not kept.

Genes (9): RET, BRAF, MET, ATM, TP53, EGFR, KRAS, KIT, ERBB2
Column: v1.xml-Table_2-NGS_results

Paper: PMC4876035
